Paper: PMC6016973
Gene lists read by software from the paper's tables and supplementary files (Rummagene). Names were converted to human gene symbols, whatever the organism studied; row order is not kept.

Column: AFHS1801-0032.nxml--Drugs
Caption: 25.8% to vancomycin. On the other hand, both isolates were relatively sensitive for chloramphenicol (**Table 1**)  Anti-microbial resistance pattern of S. aureus and B. cereus identified from cockroaches at Jimma town (May 1 to September 30, 2012), Jimma, SouthWest EthiopiaS No (%)NOROXVANPENCLIERTTETCIPCAFKFSTR
Genes (7): AFMID CLU ELF3 HCRT KAT2B STATH TNIP1
